Paper: PMC11711550
Gene lists read by software from the paper's tables and supplementary files (Rummagene). Names were converted to human gene symbols, whatever the organism studied; row order is not kept.

Column: 41467_2024_55710_MOESM5_ESM.xlsx-Primer_Sequences-Gene
Genes (11): SLC6A14, IKBKG, TMLHE, ARHGAP6, CSAG1, SLC6A8, OPN1MW, OPN1LW, F8, SAGE1, CLIC2
